Source: Rummagene, which extracts columns of genes from supplementary tables. Genes are given as human symbols even where the study used another organism, and not in the table's order.

Genes (5): ASPA, CHODL, GAPDH, P2RY14, GNG7
Column: GENR-2026-5991107-s007.docx-0-Primer_Name

Paper: PMC13525711
